Gene lists read by software from the paper's tables and supplementary files (Rummagene). Names were converted to human gene symbols, whatever the organism studied; row order is not kept.

Genes (13): DHRS3 DHRS7C DMRT1 ERBB4 GRB10 KDM4C NUAK1 PTPRD RSPO1 SYT13 TADA2B XDH YIPF5
Column: fendo-14-1279450.nxml--Nearby_gene
Caption: their genome locations, the closest reported genes, MAF and OR values, are exhibited in **Table 3**  Single-SNP association analysis of T2DMDHRS3RSPO1XDHERBB4TADA2BYIPF5GRB10DMRT1KDM4CPTPRDSYT13NUAK1DHRS7C

Paper: PMC10634500
